Paper: PMC9342775
Source: Rummagene, which extracts columns of genes from supplementary tables. Genes are given as human symbols even where the study used another organism, and not in the table's order.

Column: pntd.0010600.s019.xlsx-Hip_AmiGO_subset-CD86
Caption: **S8 Data**  Supplementary spreadsheet with context enrichment analysis.(XLSX)  Click here for additional data file
Genes (443): ABAT ABI3 ADAM17 ADAM22 ADCY3 ADORA3 ADRB2 AFF2 AFP AGL AIF1 AKT1 ALDH5A1 ALDH6A1 ALMS1 ALOX12 ALPL ALS2 ALX4 AMD1 ANKRD26 AOC3 APBA2 AQP4 ARHGAP4 ARID5B ARRB2 ASIC2 ASPA ATF1 ATP1A2 AZIN1 B4GALT1 BBS1 BBS4 BCAN BCL2 BCL3 BDNF BLNK BMP6 BMP7 BMPR1B BTK C1QA C1QB C1QC C3 C3AR1 C4B CACNA1B CACNA1C CACNB4 CARD11 CASP1 CAV1 CCL2 CCL5 CCL8 CCN1 CCN2 CCR2 CD2 CD24 CD276 CD28 CD3D CD3E CD4 CD40 CD40LG CD48 CD5 CD63 CD74 CD79A CD81 CD8A CD9 CDKN1A CDKN1B CELSR2 CHRM4 CHRNB2 CHST8 CLCF1 CLDN1 CLDN5 CLIC5 CMTM3 CMTM6 CMTM7 CNR2 CNTN4 CNTN5 COCH COL11A2 COL18A1 CORO1A CR1L CRHBP CSF1 CSF3R CSK CSPG4 CSPG5 CTNNA1 CTSH CX3CR1 CXCL10 CXCL11 CXCL12 DBI DCLK1 DEAF1 DIO2 DNM3 DOCK2 DRP2 DSCAM DSCAML1 DYNC2H1 EDN1 EDNRB EGR1 EGR2 EGR3 ELF4 ELN ENTPD1 ENTPD2 EPHB1 EPHX2 EPS8 ERBB4 ERCC6 ETS1 ETV1 ETV5 FABP5 FABP7 FASLG FCER1G FCGR1A FCGR2B FERMT3 FEZF2 FMNL1 FYN FZD3 FZD6 GAB2 GABRA1 GABRA3 GABRG3 GAD2 GADD45G GAS1 GFI1 GHSR GJA1 GJB6 GLI3 GLUL GM2A GNA13 GNAI2 GPAM GPRC5C GRIA2 GRIA4 GRIN2C GRM8 GSK3B GUCA1A GZMB HCRTR2 HDAC7 HDC HECTD1 HEXA HEXB HHEX HLF HLX HMGCR HOMER1 HOOK3 HRH3 HSPA5 HSPG2 HTR1B HTR2A HTR2C ICAM1 ICOSLG ID4 IFNG IKZF1 IL12B IL13RA1 IL15 IL1A IL1RAPL1 IL1RN IL27 IL27RA IL2RB IL2RG IL4R IL7R INA INPP5D IRF1 IRF4 IRF7 IRS2 ISLR2 ITCH ITGA1 ITGA6 ITGAL ITGAM ITGB2 ITGB3 ITPKB JAK2 JAK3 KATNA1 KCNJ10 KCNMA1 KDR KIF26A KLHL6 KLK6 KLK8 KLRK1 KNDC1 KYNU LAG3 LAMA3 LAMA5 LAMB2 LAT LAT2 LAX1 LCP2 LEPROT LGI4 LHX2 LIFR LIN7A LLGL1 LMTK2 LNPEP LPCAT2 LRP4 LRRC7 LRRC8A LSP1 LST1 LY6E LYN MAFB MAN2B1 MAP3K1 MCHR1 MECOM MECP2 MMP14 MMP2 MS4A1 MYD88 MYO1F NAALAD2 NAB2 NCAN NCAPH2 NCF2 NCOA7 NDFIP1 NFAM1 NFATC4 NISCH NOD2 NOTCH1 NOTCH2 NOTCH3 NPR1 NPY NR4A2 NR4A3 NTF3 NTN1 NTRK3 OAZ1 OLFM3 OLIG1 OLIG2 OSM OTX1 P2RX7 P2RY12 P2RY6 PAG1 PAM PAX6 PCSK1 PDGFRA PDPN PGAP1 PHGDH PIK3CD PLA2G15 PLAU PLCB2 PLCG2 PLD2 PLEK PMAIP1 PMP22 PNP POLM POU2F2 PPP1R9B PRDM16 PRKAR2B PRRX1 PTAFR PTEN PTGDS PTPN22 PTPN6 PTPRC PTPRZ1 PVR RAB23 RAC2 RBP1 REL RFX4 RHOH RIMS2 ROCK1 RORB RPE65 RPGRIP1L RPS6 RRAS RUNX1 RUNX3 SASH3 SAT1 SCN2A SELPLG SEMA3A SERPINB9 SGK1 SGPL1 SIT1 SIX4 SKAP2 SLAMF1 SLAMF7 SLC11A1 SLC6A1 SLC6A12 SLC6A17 SLC6A6 SLC7A2 SLIT2 SLITRK3 SMAD1 SMAD3 SOD2 SOS1 SOX2 SOX21 SOX9 SPHK1 SPI1 SPN SPRY2 SRPX2 SSTR2 ST14 STAT3 STAT6 SULT1A1 SYCE1 SYK SYN3 SYT4 TBX21 TCF3 TEC TEK TEP1 TGFA TGFB1 TGFB3 TGFBR1 TGFBR2 TGIF1 THEMIS THRB TIE1 TIGIT TIMELESS TIPARP TLR1 TLR2 TLR3 TLR4 TLR5 TLR6 TLR9 TMOD2 TNC TNF TNFRSF13B TNFRSF14 TNFSF13B TNFSF14 TNS1 TSPO TUB UBE2B UBR3 UNC13D USP33 VANGL2 VASP VAV1 VAV2 VGF VPS13A VPS54 WAS WNT9A XBP1 ZBTB16 ZEB1

Column: pntd.0010600.s019.xlsx-Str_AmiGO_subset-CD86
Caption: **S8 Data**  Supplementary spreadsheet with context enrichment analysis.(XLSX)  Click here for additional data file
Genes (422): ABHD2 ABI3 ACSBG1 ADA ADAM17 ADM ADORA3 ADRB2 AFP AIF1 ALDH5A1 ALDH6A1 ALOX12 ALS2 ANG APBA3 APC2 AQP1 AQP4 ARHGAP4 ARHGAP8 ARID5B ASPA ATP1A2 ATP7A AZIN1 B3GALT6 B4GALT1 BAK1 BBS1 BCHE BCL2 BCL2L1 BCL3 BCL6 BLNK BMPR1B BTG2 BTK BTLA C1QA C1QB C1QC C1RL C3 C3AR1 C4B C5AR1 C7 CACNA1B CARD11 CASP1 CASP3 CAST CCL2 CCL22 CCL5 CCL7 CCL8 CCN1 CCND3 CCR2 CCR7 CD2 CD274 CD276 CD28 CD36 CD3D CD3E CD40 CD40LG CD44 CD48 CD5 CD63 CD74 CD79A CD80 CD81 CD8A CD9 CDKN1A CEBPB CEP120 CHD7 CHKA CHRD CLASP2 CLDN1 CLDN5 CLIC5 CLU CMTM3 CMTM6 CMTM7 CNR2 CORO1A CPLX1 CPT1C CSF1 CSF3R CSK CSTB CTLA4 CTSH CX3CR1 CXCL10 CXCL11 CXCR4 CYP7B1 CYSLTR1 DIO2 DLL4 DMPK DOCK2 DOK7 DPYSL2 DSCAML1 DUOX2 ECE1 EFNB1 EGR1 EGR2 EGR3 ELF4 ELN ENTPD1 EPAS1 EPHB1 ETS1 ETV5 F3 FABP7 FAS FASLG FCER1G FCGR1A FCGR2B FERMT3 FGFR3 FLT3LG FMNL1 FOXC1 FURIN FZD6 FZD7 GABRR2 GADD45G GATA2 GATA3 GCH1 GFI1 GIMAP5 GIPR GJA5 GJB2 GJB6 GLUL GM2A GNA13 GRID2 GRID2IP GUCA1A GZMB HBEGF HDC HES1 HEXA HEXB HFE HHEX HLX HMGCR HOMER1 HRH3 HSH2D HSPA5 HTR1B ICAM1 ICOSLG IFNG IFT52 IGF1 IGSF9 IKZF1 IL12B IL13RA1 IL15 IL16 IL1A IL1B IL1RN IL27 IL27RA IL2RA IL2RB IL2RG IL4R IL6ST IL7 IL7R INA INPP5D IRF1 IRF4 IRF7 IRS2 ITGA1 ITGA4 ITGA6 ITGAL ITGAM ITGB2 JAG1 JAK2 JAK3 JMJD6 JUN KATNA1 KCNJ10 KDR KLHL6 KLK6 KLK8 KLRK1 KYNU LAG3 LAMA5 LAT LAT2 LAX1 LCAT LCK LCP2 LEPR LGI4 LIFR LPCAT2 LRP5 LRRC8A LSP1 LST1 LY6E LYN LZTS1 MAFB MAFG MAN2B1 MAP3K1 MAPK8IP3 MLH3 MMP14 MS4A1 MUSK MYD88 MYH9 MYO1F NAALAD2 NAB1 NAB2 NCF2 NCS1 NEFH NEFL NEFM NFAM1 NFASC NFKB2 NPAS2 NR4A3 NRBP2 NTN4 NTSR2 OLIG2 OMG OSM P2RX7 P2RY12 P2RY6 PCSK1 PCSK9 PCYT1A PDGFB PELI1 PEX5 PF4 PIK3CD PLA2G15 PLAT PLAU PLCB2 PLCG1 PLCG2 PLD1 PLEK PLXNB2 PMAIP1 PMP22 PNP POLM POU2F2 POU3F3 PPARD PRIMA1 PRR5 PRRX1 PTAFR PTGDS PTGS2 PTPN22 PTPN6 PTPRC PTX3 PVR PXK PYGO2 RAB27A RAC2 RARA RARG RBPJ REL RELB RELN RHOA RHOH RIMS4 RIPK2 RPE65 RPS6 RRAS RUNX1 RUNX3 S100B SASH3 SAT1 SCNN1G SELPLG SEMA4D SERINC5 SERPINB9 SERPINF1 SERPING1 SGK1 SGPL1 SHC1 SIT1 SIX4 SKAP2 SLAMF1 SLAMF7 SLC11A1 SLC6A1 SLC6A6 SLC6A8 SLCO4A1 SMAD1 SMOX SOD2 SOX9 SPHK1 SPI1 SPN SPRY2 SRF ST14 STAT3 STAT5A STAT6 STX3 SULT1A1 SYK TAC1 TACC2 TBX21 TEC TEP1 TGFB1 TGFBR1 TGFBR2 TGIF1 THEMIS TIGIT TIPARP TLR1 TLR2 TLR3 TLR4 TLR5 TLR6 TLR7 TLR9 TNF TNFRSF12A TNFRSF13B TNFRSF14 TNFSF13B TNFSF14 TOP2B TPRN TSPAN12 TSPO TTC3 TULP3 ULBP1 ULK1 UNC13D UNC5B VAMP5 VASP VAV1 VAV2 VCL VGF VPS54 WAS WASF2 WNT3 XBP1 XCR1 ZBTB16
